Paper: PMC11576854 (part 1 of 2)
Source: Rummagene, which extracts columns of genes from supplementary tables. Genes are given as human symbols even where the study used another organism, and not in the table's order.

Column: 41420_2024_2230_MOESM1_ESM.pdf-4-FOSFOpS_PL1LO2
Genes (10): EBF1, JUN, JUNB, PITX1, POU2F2, POU5F1, RFX1, SOX2, SOX21, SOX4

Column: 41420_2024_2230_MOESM1_ESM.pdf-5-TFAP2C
Genes (7): BHLHA15, NEUROD1, NEUROG2, TCF21, TCF4, TFAP4, TWIST2

Column: 41420_2024_2230_MOESM1_ESM.pdf-7-NLRP7
Genes (7): ALPG, DPPA5, FBXO2, FLT1, GAL, MAL2, ZIC5

Column: 41420_2024_2230_MOESM1_ESM.pdf-11-Unnamed_1
Genes (26): ANGPT1, BNC2, C8orf34, CHN1, CSRNP3, DYNC2H1, EDEM3, FANK1, FBLN1, GMDS, IFT88, KIAA0825, NAA40, PAG1, PARP4, PKNOX1, PRKAR1A, SEMA3A, SEMA6B, SERPINI1, SLC25A26, SLC7A5, SSBP4, TLL2, WDFY3, ZNF521

Column: 41420_2024_2230_MOESM1_ESM.pdf-11-Unnamed_3
Genes (24): ACTB, AHDC1, AKAP1, BTBD7, CNTNAP2, COL5A2, ECHS1, EPB41, ERCC6, FAM174B, FHIT, FIGN, FRMD4A, H2BC26, MAP4K5, NCAM1, NCAPG2, NLK, PPP5C, RYR2, SH3GLB1, SHOC2, SP4, TRAPPC3

Column: 41420_2024_2230_MOESM4_ESM.xlsx-Table_S3-Supplementary_Table_3_The_up-regulated_genes_during_naïve_reprogramming_related_to_Figure_3
Genes (2483): A2ML1, A4GALT, AADAT, AARS2, AASS, ABCA3, ABCA7, ABCD4, ABCG1, ABCG2, ABHD17B, ABHD3, ABTB2, ACADS, ACAT2, ACBD4, ACER2, ACKR2, ACOT11, ACOX1, ACP3, ACSL1, ACSS2, ACSS3, ACTC1, ACTL8, ACTMAP, ACTR3B, ACTR6, ACTRT3, ACVR2B, ADA2, ADAD2, ADAMTS14, ADAMTS4, ADAMTS7, ADAMTS8, ADAMTS9, ADAMTSL5, ADAT2, ADCY1, ADCY2, ADCYAP1R1, ADGRD1, ADGRG1, ADGRG5, ADGRL1, ADGRL2, ADI1, ADIPOQ, ADISSP, ADRA2A, ADRA2B, AEBP2, AFAP1L2, AFF2, AFG3L2, AFP, AGL, AGR2, AGTPBP1, AGTRAP, AHCYL2, AK9, AKAP1, AKAP7, AKIRIN1, AKNA, AKR1C1, AKR1C2, ALDH16A1, ALDH1A1, ALDH1A2, ALDH1A3, ALDH3A2, ALG6, ALKAL1, ALKBH1, ALKBH7, ALOX5, ALPK3, ALPL, ALPP, AMDHD2, AMOT, AMPD3, AMT, ANAPC1, ANGPT1, ANGPTL2, ANK2, ANKEF1, ANKH, ANKRD33, ANKRD33B, ANKRD34B, ANKRD45, ANKRD63, ANKRD9, ANO4, ANO5, ANO9, ANXA3, AP1G2, AP1S2, APBA1, APC2, APOA2, APOE, APOL1, AQP1, AQP3, AQP5, ARFGEF3, ARHGAP11A, ARHGAP19, ARHGAP27, ARHGAP33, ARHGAP39, ARHGAP42, ARHGAP45, ARHGEF15, ARHGEF16, ARHGEF19, ARHGEF39, ARHGEF4, ARID3A, ARID3B, ARL15, ARL6IP6, ARRB1, ARRB2, ARRDC2, ARSL, ARVCF, ARX, ASAH1, ASF1B, ASH2L, ASIP, ASXL3, ATAD3B, ATAD5, ATF7IP2, ATG10, ATG3, ATG4C, ATG4D, ATG5, ATG9B, ATL2, ATOH1, ATP10D, ATP11A, ATP12A, ATP1B3, ATP23, ATP5IF1, ATP6V0A4, ATP6V0D2, ATP6V0E2, AUH, AUNIP, AURKB, AUTS2, AVP, AXIN1, AXIN2, AZGP1, B3GALT5, B3GNT2, B4GALNT2, B4GALT6, BAIAP2L1, BARD1, BBC3, BBS5, BCAM, BCL11A, BCL11B, BCL2L11, BCL2L12, BCL6B, BDKRB2, BEND3, BEND4, BEX1, BHLHE22, BHLHE23, BHMT, BIN2, BLACAT1, BLM, BLVRB, BMF, BMP2, BMP2K, BMP5, BMP7, BMPR1A, BMPR1B, BOD1, BORCS6, BRCA1, BRCA2, BRINP1, BRINP2, BRSK1, BRSK2, BRWD3, BSPRY, BTK, BTNL9, BUB1, BUB1B, C13orf42, C16orf54, C18orf54, C19orf84, C1GALT1, C1QBP, C1QTNF1, C1QTNF4, C1orf210, C1orf35, C21orf58, C21orf91, C2CD4A, C2CD4B, C2CD5, C2orf68, C2orf69, C4orf51, C5orf34, C5orf58, C6orf132, C6orf141, C6orf15, C8orf88, C9orf40, C9orf72, CAAP1, CABLES1, CABP1, CACFD1, CACHD1, CACNA1G, CACNA1H, CACNB2, CACNG4, CACNG5, CACNG7, CACYBP, CADM1, CADPS, CADPS2, CALB1, CALCB, CALCR, CALCRL, CAMK2B, CAMKMT, CAMLG, CAMP, CAMSAP3, CAND2, CAPN6, CAPN8, CARD11, CARHSP1, CARNMT1, CASK, CASZ1, CAVIN4, CBARP, CBFA2T2, CBFA2T3, CBLC, CBLN1, CBR4, CBX2, CBX7, CCDC112, CCDC117, CCDC120, CCDC125, CCDC126, CCDC136, CCDC138, CCDC141, CCDC150, CCDC172, CCDC18, CCDC34, CCDC61, CCDC69, CCDC88C, CCER2, CCHCR1, CCK, CCKBR, CCL11, CCNA1, CCNA2, CCNB1IP1, CCNB2, CCND2, CCNE1, CCNO, CCR8, CCSAP, CCT4, CD1D, CD24, CD2AP, CD320, CD48, CD53, CD55, CD70, CD74, CD83, CD9, CDC20, CDC25A, CDC7, CDCA2, CDCA3, CDCA4, CDCA7, CDCA7L, CDCP1, CDH5, CDK1, CDK18, CDKN1C, CDON, CDT1, CDX2, CDX4, CEACAM6, CEBPZ, CELSR2, CELSR3, CENPA, CENPE, CENPH, CENPK, CENPM, CENPQ, CENPU, CENPV, CEP131, CEP44, CEP72, CEP76, CEP78, CEP85, CER1, CERS1, CERS6, CERT1, CES1, CETN3, CFAP298, CFAP95, CGAS, CGB5, CHAF1A, CHCHD10, CHCHD2, CHCHD4, CHDH, CHEK2, CHGA, CHML, CHN1, CHN2, CHODL, CHP2, CHRNA1, CHRNA5, CHST2, CHST4, CHST6, CHST9, CHTF18, CIAO2A, CIB2, CIDEC, CIMAP1D, CIP2A, CITED4, CKB, CKMT1A, CKS1B, CLCA2, CLCN2, CLDN5, CLEC2L, CLEC4G, CLPX, CLU, CLUH, CMAS, CMC1, CMKLR1, CMTM4, CNFN, CNIH3, CNKSR2, CNMD, CNNM2, CNNM3, CNR1, CNR2, CNTNAP3, COA5, COA6, COA7, COA8, COBL, COL11A2, COL15A1, COL21A1, COL24A1, COL4A4, COL9A1, COL9A2, COL9A3, COLEC10, COLGALT2, COMTD1, COQ10A, COQ7, COQ8A, COQ8B, CORO2A, CORO7, COX18, COX5A, COX5B, COX6B2, CPEB1, CPEB3, CPED1, CPLX2, CPM, CPNE7, CPS1, CPXM1, CPZ, CR1L, CR2, CRABP1, CRACD, CRB3, CREBL2, CREBZF, CREG1, CRIP1, CRIP3, CRIPTO3, CRISPLD1, CRLF1, CROCC, CRTC1, CRYBB1, CRYBG2, CRYGD, CSF3R, CSGALNACT1, CSH2, CSNK1A1L, CST4, CTCFL, CTDSPL, CTH, CTNND2, CTSC, CTSK, CTSL, CTSO, CTTNBP2, CTU1, CUX2, CXCR4, CXXC4, CYB5A, CYP27A1, CYP2S1, CYP4F22, CYP4X1, CYRIA, CYRIB, CYSTM1, CYYR1, DACH1, DACT1, DACT2, DAPK1, DAZAP1, DBNDD1, DCAF15, DCAF4, DCLK1, DCLRE1A, DCP2, DCPH1, DCUN1D5, DCX, DDHD1, DDIAS, DDRGK1, DDT, DDX11, DDX25, DDX28, DDX43, DEK, DENND1C, DENND2A, DEPDC1B, DEPTOR, DGKK, DHCR24, DHDH, DHRS11, DHRS13, DHTKD1, DIMT1, DIO3, DIPK1B, DIPK1C, DKK2, DLAT, DLG3, DLGAP5, DLK1, DLX4, DLX6, DMAC1, DMBX1, DNA2, DNAH14, DNAJA2, DNAJA4, DNAJC12, DNAJC15, DNAJC19, DND1, DNM1, DNMT3A, DNMT3B, DNPH1, DOCK3, DOCK6, DOCK9, DOK6, DPEP1, DPEP3, DPF1, DPH6, DPP10, DPPA2, DPPA3, DPYSL5, DSCC1, DTL, DTNB, DTX2, DTX4, DUS3L, DUSP16, DUSP23, DUSP26, DUSP4, DUSP5, DUT, DYNC1I1, DZANK1, E2F1, E2F2, E2F5, E2F8, E4F1, EBF1, EBPL, ECEL1, ECHDC2, ECHDC3, ECRG4, EDA, EDNRA, EDNRB, EEF1A2, EEF1AKMT2, EEIG2, EFHD1, EFNA5, EFNB3, EFR3B, EGFL7, EGLN3, EGR3, EGR4, EHMT2, EIF1AX, EIF4E3, EIF4EBP2, ELAPOR1, ELAVL3, ELOVL4, ELOVL6, EMILIN2, EMX1, EMX2, ENGASE, ENHO, ENOPH1, ENPP1, ENPP2, ENPP5, ENTPD2, EOMES, EPB41, EPB41L4B, EPB41L5, EPHA10, EPHA4, EPHA7, EPHA8, EPN3, EPOP, EPOR, EPPK1, EPS8L2, EPSTI1, ERBB2, ERCC6L, EREG, ERI1, ERICH2, ERMP1, ERVV-2, ESCO1, ESCO2, ESF1, ESPL1, ESRP2, ESRRA, ETAA1, ETNK1, ETNK2, ETNPPL, ETV1, ETV4, EVX1, EXD3, EXO1, EXOC6, EXOSC3, EXOSC4, EXOSC5, EZH2, F11R, F2RL1, F3, FA2H, FABP3, FABP7, FAM110A, FAM110B, FAM110C, FAM111B, FAM117A, FAM117B, FAM120C, FAM131B, FAM133A, FAM135A, FAM161A, FAM163B, FAM169A, FAM171A2, FAM181B, FAM185A, FAM222B, FAM43B, FAM53B, FANCA, FANCB, FANCD2, FANCE, FANCF, FANCI, FASN, FASTKD1, FAXC, FBF1, FBN3, FBRSL1, FBXL14, FBXL15, FBXL16, FBXL19, FBXO28, FBXO36, FBXO41, FBXO46, FBXO5, FCHO1, FDX1, FERMT1, FETUB, FGD3, FGD4, FGF13, FGF17, FGF19, FGF8, FGFR1, FGFR3, FGL1, FHDC1, FIBCD1, FIRRM, FKBP1B, FKBP4, FLAD1, FLRT2, FLRT3, FLT1, FLVCR1, FLVCR2, FMO1, FMR1, FN3K, FNDC10, FNDC4, FOXA2, FOXA3, FOXB1, FOXB2, FOXD3, FOXI3, FOXO4, FOXP2, FOXQ1, FOXR1, FOXR2, FRAS1, FRAT2, FREM2, FST, FSTL5, FTHL17, FUCA1, FUT4, FUT9, FXN, FXYD3, FXYD4, FZD10, FZD3, FZD5, G2E3, GAB1, GAB2, GABARAPL1, GABRD, GABRP, GAD2, GAL, GALNT12, GALNT13, GALNT3, GAS1, GASK1A, GATA2, GATA4, GATA5, GBA3, GBP6, GCA, GCGR, GCH1, GCM1, GCNT1, GCNT2, GCSH, GDAP1, GDAP1L1, GDF15, GDPD1, GDPD2, GET4, GFOD1, GFPT1, GFRA3, GFY, GIGYF1, GIN1, GINS1, GINS3, GJA5, GK, GLB1L3, GLCCI1, GLI1, GLTPD2, GLUL, GMCL1, GMNN, GNAO1, GNAZ, GNG2, GP6, GPALPP1, GPC2, GPC4, GPCPD1, GPD2, GPM6B, GPNMB, GPR153, GPR15LG, GPR19, GPR3, GPR32, GPR37, GPR50, GPR63, GPR78, GPR85, GPRASP3, GPRC5A, GPRC5B, GPRC5D, GPRIN2, GRAMD1A, GRB14, GREM2, GRHL2, GRIA3, GRIA4, GRID2, GRID2IP, GRIN2D, GRIP1, GRK3, GSAP, GSC, GSDMC, GSPT2, GSTA3, GSTA4, GSTCD, GSTM4, GSX2, GTPBP3, GUCY1A1, GUCY1A2, GYG2, GYPC, H1-10, H2AC16, H2AJ, H2AX, H3-3A, H4C16, HAGHL, HAND1, HAP1, HAPLN2, HAPLN3, HAS2, HAS3, HASPIN, HAUS4, HAUS5, HAUS6, HBA2, HBM, HCK, HCN4, HCRT, HDAC2, HDGFL1, HDHD3, HELLS, HELT, HELZ2, HEMK2, HENMT1, HES3, HESX1, HEXD, HEXIM2, HEY1, HHIP, HHLA1, HHLA2, HIC2, HLA-DOA, HLA-DRA, HLA-DRB1, HLTF, HMBS, HMGA1, HMGB2, HMGB3, HMGCR, HMGN4, HMMR, HMOX1, HMX1, HNF4A, HNRNPA3, HNRNPM, HNRNPU, HOMER2, HOOK2, HORMAD1, HOXA11, HOXA5, HOXA7, HOXA9, HOXB1, HOXB4, HOXB5, HOXB6, HOXB7, HOXB8, HOXB9, HOXC10, HOXC8, HOXC9, HOXD1, HOXD10, HOXD13, HOXD4, HOXD8, HPGD, HPN, HPS3, HPSE, HRC, HRH3, HRK, HROB, HS3ST3A1, HS3ST6, HSD11B2, HSD17B1, HSD17B14, HSD17B4, HSD17B7, HSD3B1, HSPA12A, HSPA2, HSPA4, HSPA4L, HSPB6, HSPH1, HTR3A, HTR6, HTR7, HUS1, ICA1L, ICOSLG, ID1, IDH1, IDH3A, IER2, IFIT1, IFITM1, IFNLR1, IGF2, IGFBP2, IGFBP5, IGIP, IGSF11, IGSF21, IGSF3, IGSF8, IGSF9B, IHH, IL17RD, IL19, IL36RN, IL6R, ILRUN, IMPA2, INA, ING1, INPP5D, INPP5J, INSM1, INTS8, IPMK, IPO7, IQSEC2, IRAG2, IRAK1BP1, IRF2BPL, IRF3, IRF6, IRF7, IRS2, IRS4, IRX2, IRX3, IRX4, ISCA1, ISCA2, ISLR, ISYNA1, ITGA6, ITGA7, ITGAM, ITGB3BP, ITGB4, ITGB8, ITLN2, ITPK1, ITPR1, IZUMO2, JADE1, JADE2, JAGN1, JARID2, JMJD1C, JSRP1, JUP, KAT7, KATNB1, KATNBL1, KAZN, KBTBD7, KBTBD8, KCMF1, KCNA2, KCNC3, KCNC4, KCND2, KCNF1, KCNG3, KCNJ4, KCNK1, KCNK12, KCNK13, KCNK17, KCNK4, KCNK5, KCNMB4, KCNQ2, KCNS3, KCNT2, KCNV1, KCTD1, KCTD12, KCTD13, KDF1, KDM2B, KDM4E, KHDC3L, KIAA0040, KIAA1549, KIAA1958, KICS2, KIF11, KIF14, KIF15, KIF20B, KIF21A, KIF21B, KIF22, KIF26A, KIRREL2, KISS1R, KLF11, KLF15, KLF17, KLF4, KLF5, KLHDC7A, KLHDC8A, KLHL14, KLHL15, KLHL18, KLHL34, KLHL7, KLK10, KLK13, KLK8, KLKB1, KMT5C, KNG1, KNL1, KNTC1, KREMEN1, KRT19, KRT8, KTI12, KYAT1, L2HGDH, L3MBTL1, LACTB2, LAD1, LAGE3, LAMA1, LAMA2, LAMA3, LAMA5, LAPTM4B, LARP1B, LCK, LCP1, LDB2, LDLRAP1, LEF1, LEFTY1, LEFTY2, LEP, LEPR, LGALS12, LGALS16, LGALS7B, LGALSL, LHB, LHPP, LHX3, LHX9, LIFR, LIM2, LIMCH1, LINGO1, LIPH, LMNB1, LMO1, LMO4, LNX1, LOC728743, LONRF1, LONRF2, LOXL4, LPAR2, LPCAT1, LPCAT3, LPIN1, LRAT, LRATD2, LRFN1, LRG1, LRP2, LRP4, LRP8, LRPPRC, LRRC1, LRRC18, LRRC3, LRRC34, LRRC3B, LRRC45, LRRC47, LRRC75B, LRRC8B, LRRCC1, LRRN2, LRRTM4, LRWD1, LSAMP, LSM4, LSM6, LSM7, LSR, LTA4H, LUM, LY6H, LYAR, LYN, LYPD6, LYPLA1, LYZ, LZTS3, M1AP, MAB21L4, MACROD1, MAD2L2, MAEL, MAF, MAGEB2, MAGEE1, MAGI1, MAGI2, MAL, MAL2, MANSC1, MAP10, MAP1LC3C, MAP1S, MAP2, MAP2K6, MAP6, MAP7, MAPK13, MAPK4, MAPT, MARK1, MARS2, MARVELD2, MAST1, MBD3L2, MBD3L3, MBNL3, MBOAT1, MBP, MBTD1, MCCC2, MCF2L, MCIDAS, MCM10, MCM2, MCM4, MCM5, MCM6, MCRIP2, MCUB, MCUR1, MDFI, MDGA2, MDN1, ME2, MED12L, MED19, MED28, MED30, MED9, MEGF10, MEGF6, MEIOC, MEOX2, MESP1, METTL16, METTL21A, METTL9, MFAP4, MFHAS1, MFNG, MFSD6L, MGAT5B, MGP, MGST1, MIB2, MICB, MICU2, MID1IP1, MIIP, MINDY2, MIPOL1, MIS18A, MIS18BP1, MISO1, MKKS, MKNK2, MKRN1, MKRN3, MLXIPL, MMD, MMP1, MMP10, MMP11, MMP15, MMP24, MND1, MNX1, MOGAT3, MOXD1, MPC2, MPV17L2, MRAP2, MREG, MRGPRE, MRGPRX1, MRM1, MRPL11, MRPL12, MRPL15, MRPL3, MRPL34, MRPL35, MRPL52, MRPL57, MRPS12, MRPS23, MRPS25, MRPS26, MRPS30, MRPS34, MRPS6, MRS2, MSH2, MSH6, MSI1, MSMO1, MSTO1, MT1G, MT1H, MT1M, MT1X, MTF2, MTFMT, MTFR2, MTHFS, MTIF2, MTLN, MTSS1, MTURN, MTUS1, MTX2, MUTYH, MX1, MYB, MYBL2, MYC, MYCL, MYEF2, MYL11, MYL7, MYLIP, MYO1D, MYO3A, MYO5C, MYSM1, MZT1, N4BP2, N4BP3, NAA15, NAA16, NAF1, NALF2, NANOS1, NAPRT, NARS2, NASP, NATD1, NBEAL2, NBL1, NCBP2AS2, NCCRP1, NCEH1, NCF2, NCOA3, NCR1, NDC1, NDOR1, NDST3, NDUFA10, NDUFAB1, NDUFAF4, NDUFAF5, NDUFAF6, NDUFAF7, NDUFS6, NDUFS7, NECAB1, NEDD4L, NEFH, NEFL, NEFM, NEIL3, NEK2, NEK3, NEK4, NELFA, NEMP1, NEURL1B, NEUROD1, NEUROD4, NEUROG1, NEUROG2, NEUROG3, NFATC2IP, NFE2L3, NFIB, NFKB2, NFU1, NFXL1, NGEF, NHERF1, NHLH2, NHLRC2, NHLRC3, NHSL3, NINL, NKD1, NKD2, NKG7, NKX1-2, NKX2-5, NKX6-2, NLN, NLRC5, NLRP7, NMU, NMUR1, NOS3, NOTCH1, NOVA2, NPAP1, NPAS1, NPM2, NPNT, NPPC, NPR1, NPSR1, NPTXR, NPY, NR1D1, NR2C1, NR2F1, NR4A1, NR4A2, NR5A2, NRARP, NRBP2, NRK, NRROS, NRXN1, NSG1, NSL1, NSMAF, NSMCE4A, NSUN5, NT5DC1, NTHL1, NTN1, NTRK2, NTS, NTSR1, NUDCD1, NUDCD2, NUDT14, NUDT15, NUDT21, NUDT4, NUDT8, NUF2, NUFIP1, NUP133, NUP155, NUP35, NUP62CL, NUPR2, NYAP1, OBP2A, OBSCN, OC90, OCEL1, OCLN, OGDHL, OIP5, OLIG3, ONECUT1, OOEP, OPLAH, OPN3, OR4A47, ORAI1, ORC1, ORC2, ORC4, ORC6, OSBP2, OSBPL11, OSGIN2, OTUD1, OTX2, OVOL1, OVOL2, OXT, P2RX2, P2RX3, PABPC4L, PAFAH1B3, PAGR1, PAIP2, PAK1, PAK1IP1, PAK4, PALD1, PAMR1, PANK1, PAPLN, PAQR6, PAQR8, PARL, PARP1, PARP16, PARP8, PARPBP, PASK, PATJ, PAWR, PAX9, PAXIP1, PBX1, PBX3, PCBD2, PCCA, PCDH1, PCDH17, PCDH7, PCDH8, PCDH9, PCDHA11, PCDHB14, PCGF6, PCMTD2, PCOLCE2, PCP4, PCP4L1, PCSK1N, PDCD2, PDCD2L, PDCL2, PDE10A, PDE1B, PDE4C, PDE7A, PDF, PDGFA, PDGFD, PDHB, PDPN, PDSS1, PDZD2, PDZD4, PEG10, PEG3, PELI1, PER3, PERP, PET117, PEX1, PF4, PFAS, PFKFB2, PGBD5, PGF, PGGHG, PGP, PHB2, PHC1, PHIP, PHKA1, PHLDB3, PHLPP1, PI15, PI16, PIAS4, PID1, PIDD1, PIF1, PIGW, PIK3R3, PIK3R5, PIM2, PIM3, PIMREG, PIR, PITPNC1, PITPNM3, PKD1L2, PKIB, PKMYT1, PKN3, PKNOX2, PKP3, PLA2G3, PLA2G4F, PLA2G6, PLA2G7, PLAAT2, PLAAT3, PLAU, PLCL2, PLD6, PLEKHA6, PLEKHF1, PLEKHG1, PLEKHH3, PLK4, PLLP, PLP1, PLPP1, PLPP2, PLPP3, PLPPR1, PLPPR3, PLPPR5, PLS1, PLSCR1, PLXNB1, PLXNC1, PMAIP1, PNKP, PNMA2, PNMA8A, PNMT, PNP, PNPLA1, PNPLA5, PNPT1, PODXL, PODXL2, POLD1, POLE2, POLQ, POLR3G, POLR3K, POLRMT, POMC, POU2F1, POU5F1, POU6F2, PPAN, PPARGC1B, PPAT, PPFIA2, PPFIA3, PPM1B, PPM1H, PPM1J, PPOX, PPP1R14A, PPP1R17, PPP1R1A, PPP1R1B, PPP1R26, PPP1R35, PPP1R3B, PPP1R3F, PPP2R2B, PPP2R5A, PRAME, PRAMEF12, PRAP1, PRB1, PRDM1, PRDM5, PRDX1, PREX2, PRICKLE1, PRIM1, PRIMA1, PRKAA2, PRKAR1B, PRKAR2B, PRKCB, PRKCG, PRKCH, PRKCZ, PRKD2, PRKX, PROK2, PROM1, PROS1, PROX1, PRR12, PRR9, PRSS1, PRSS12, PRSS22, PRSS41, PRSS8, PRTN3, PRUNE2, PRX, PRXL2A, PSEN2, PSIP1, PSMD12, PSMG4, PSRC1, PSTPIP1, PTAR1, PTBP3, PTCD3, PTCH1, PTDSS2, PTGR2, PTH1R, PTH2, PTMA, PTP4A3, PTPN2, PTPN3, PTPN4, PTPN5, PTPRD, PTPRE, PTPRU, PTPRZ1, PUS1, PWWP2A, PXYLP1, PYCARD, PYDC1, PYM1, PYY, QPCT, QPRT, QRFPR, QRSL1, RAB11FIP1, RAB15, RAB19, RAB27B, RAB37, RAB39B, RAB3A, RAB3C, RAB3D, RAB3IL1, RAB3IP, RABGAP1L, RAD51, RAD51AP1, RAD54L, RADIL, RALGAPA2, RAMAC, RANBP1, RAP1GAP2, RAP2B, RASAL1, RASD1, RASD2, RASGRP1, RASL10B, RASL11B, RASSF7, RBBP9, RBM38, RBM46, RBMXL2, RBP1, RBPMS, RCBTB1, RCBTB2, RCC2, RCN2, RCOR2, RDH10, RDH13, REC8, RECQL4, REEP6, RELL1, REM1, RENBP, RESF1, REST, RFC2, RFC3, RFPL4A, RGL3, RGMA, RGS14, RGS5, RHBDD3, RHPN2, RIF1, RIMS2, RIMS3, RIPK4, RIPOR2, RIPOR3, RIPPLY2, RMI2, RMND1, RMND5A, RMND5B, RNASE1, RNASEH2A, RNASEH2B, RNASET2, RNF138, RNF144A, RNF166, RNF168, RNF17, RNF2, RNF208, RNF38, RNF44, RNF8, RORA, RPL10L, RPL13, RPL27A, RPL39L, RPL3L, RPLP1, RPP25, RPRD1A, RPRM, RPS6KA1, RPS6KA6, RPUSD1, RPUSD2, RPUSD3, RRAD, RRS1, RSPO4, RTBDN, RTKN, RTN4IP1, RTP1, RTTN, S100A14, S100A4, S100P, SACK1D, SACK1F, SACK1G, SACK1H, SALL1, SALL2, SALL3, SAMHD1, SAPCD2, SARDH, SARS2, SASS6, SAV1, SBK2, SCAF4, SCAI, SCAMP5, SCARA5, SCG2, SCGB3A2, SCLY, SCML2, SCN5A, SCN7A, SCN9A, SCNN1B, SCO1, SCRIB, SCUBE1, SDK2, SECISBP2, SEH1L, SELENOV, SEMA3B, SEMA3F, SEMA3G, SEMA4B, SEMA4C, SEMA4D, SEMA6B, SEMA6C, SEMA6D, SEMA7A, SENP2, SEPHS1, SEPHS2, SEPSECS, SERBP1, SERINC5, SERPINB1, SERPINB9, SERPINF2, SERTAD4, SESN1, SESN3, SF3A2, SFMBT1, SFRP2, SFRP5, SGIP1, SGO1, SGO2, SH2B2, SH2D3C, SH3BGRL2, SH3GL2, SH3TC1, SHANK2, SHC2, SHD, SHE, SHF, SHISA3, SHMT1, SHPK, SHROOM2, SIAH1, SIGIRR, SIK1, SINHCAF, SIPA1L2, SIRT1, SIRT5, SIT1, SIVA1, SKA3, SKIDA1, SKIL, SLAIN1, SLC12A3, SLC12A7, SLC16A1, SLC16A5, SLC16A9, SLC18B1, SLC1A3, SLC22A11, SLC22A23, SLC22A3, SLC25A10, SLC25A13, SLC25A16, SLC25A29, SLC25A33, SLC25A39, SLC25A4, SLC25A44, SLC26A11, SLC27A2, SLC27A3, SLC29A1, SLC29A2, SLC29A4, SLC2A14, SLC2A3, SLC2A4, SLC2A8, SLC30A5, SLC33A2, SLC35A5, SLC35F2, SLC35F3, SLC36A4, SLC37A1, SLC37A4, SLC38A9, SLC39A10, SLC39A4, SLC39A8, SLC40A1, SLC43A2, SLC44A1, SLC45A3, SLC45A4, SLC4A11, SLC4A4, SLC4A8, SLC52A3, SLC5A5, SLC5A6, SLC5A9, SLC60A2, SLC66A2, SLC66A3, SLC68A1, SLC6A15, SLC6A3, SLC6A8, SLC7A3, SLC7A7, SLC7A8, SLC8B1, SLCO2A1, SLCO4C1, SLF1, SLF2, SLFN12, SLFN13, SLITRK2, SLITRK6, SLX9, SMARCA2, SMARCA5, SMARCAD1, SMIM10L1, SMIM19, SMIM20, SMOC1, SMPDL3A, SMTNL2, SNCA, SNCAIP, SNED1, SNN, SNRPA, SNTG1, SNX5, SOBP, SOCS1, SOCS2, SOCS3, SORBS1, SORL1, SOST, SOSTDC1, SOX11, SOX13, SOX14, SOX17, SOX2, SOX3, SOX4, SP4, SP5, SP9, SPAG16, SPATA13, SPATA22, SPATA6, SPIB, SPIC, SPIN4, SPINK2, SPINT2, SPIRE2, SPMIP5, SPON2, SPP1, SPRY1, SPRY2, SPRY4, SPTBN2, SPTSSB, SRCIN1, SRD5A3, SREBF1, SRMS, SRSF10, SRSF12, SRY, SST, SSTR1, SSTR5, ST6GAL1, STAC, STARD10, STARD8, STEAP2, STIL, STK26, STK33, STMN2, STOM, STON2, STRBP, STRIP2, STS, STX3, SUCLA2, SUDS3, SULT2B1, SULT6B1, SUN3, SURF2, SURF6, SUV39H2, SVIL, SYBU, SYCP2, SYK, SYNE2, SYNGR3, SYNPR, SYT1, SYT10, SYT14, SYT2, SYT4, SYT6, SYTL1, TAC1, TACC3, TACR3, TACSTD2, TAF4B, TAF5, TAF6L, TAFA4, TAFA5, TAMALIN, TBCD, TBL1Y, TBX1, TBX2, TBXT, TCEA1, TCEAL2, TCEAL5, TCERG1L, TCF3, TCL1B, TCN2, TCP1, TDRD12, TDRD5, TDRKH, TDRP, TEAD4, TEDC1, TEDC2, TELO2, TENM2, TENT5B, TERF1, TESMIN, TET1, TFAP2C, TFAP2D, TFAP4, TFCP2L1, TFF1, TFF3, TGFB3, TGFBR3, TGS1, THAP9, THOC3, THOC6, THRA, THRB, TIAM2, TICRR, TIMM50, TINAGL1, TJP2, TKTL1, TLE1, TLX3, TMC6, TMC7, TMCC2, TMEFF1, TMEM128, TMEM135, TMEM144, TMEM145, TMEM147, TMEM154, TMEM158, TMEM160, TMEM161B, TMEM169, TMEM170A, TMEM170B, TMEM176A, TMEM176B, TMEM178A, TMEM200B, TMEM201, TMEM220, TMEM223, TMEM245, TMEM37, TMEM38B, TMEM41B, TMEM51, TMEM59L, TMEM62, TMEM64, TMEM68, TMEM70, TMEM82, TMEM97, TMOD2, TMPO, TMPRSS11E, TMPRSS2, TMT1A, TMTC2, TNFRSF11A, TNFRSF21, TNFRSF8, TNFSF11, TNFSF12, TNFSF9, TNK2, TNNI3, TNNT1, TNRC6C, TOMM40, TONSL, TOP1MT, TOP2A, TOP6BL, TOR2A, TOR3A, TOX3, TPBG, TPD52, TPPP3, TPRX1, TPTE, TRABD, TRABD2B, TRAIP, TRAPPC6A, TRDN, TREM1, TREML2, TRH, TRIB2, TRIB3, TRIL, TRIM14, TRIM24, TRIM43, TRIM43B, TRIM48, TRIM49, TRIM49B, TRIM49C, TRIM58, TRIM6, TRIM64B, TRIM71, TRIM9, TRIML2, TRMT1L, TRMT44, TRMT6, TRPC6, TRPV2, TSACC, TSEN54, TSGA10IP, TSNARE1, TSPAN11, TSPAN12, TSPAN18, TSTD1, TTC22, TTC39C, TTK, TTR, TUBB2B, TUBB3, TUBE1, TXLNG, TXNDC12, TXNDC16, TYRO3, TYSND1, UAP1L1, UBAP2, UBE2C, UBE2D1, UBE2G1, UBE2S, UBE3D, UCP1, UCP2, UGP2, UGT3A2, ULK4, UNC119, UNC13A, UNC5C, UNC5D, UNC93A, UNG, UNK, UPP1, UQCC3, UQCR11, UQCRFS1, UQCRH, USHBP1, USP1, USP18, USP28, USP49, USP9Y, UST, UTP18, UTS2R, UVSSA, VASH2, VAT1L, VCX3A, VCX3B, VENTX, VGLL1, VIPR1, VIPR2, VMA21, VRK1, VRTN, VSIG10, VSIG10L, VSNL1, VSTM2B, VTCN1, VWA1, VWA5A, VWC2, VWCE, WASL, WDFY4, WDHD1, WDR12, WDR17, WDR24, WDR27, WDR5, WDR62, WDR74, WDR90, WEE1, WFDC2, WHRN, WIF1, WIPF3, WNK3, WNK4, WNT2B, WNT3, WNT5A, WNT6, WWOX, XKR6, XKR7, XRCC2, XTBD1, YBX2, YEATS4, YES1, YIPF4, YOD1, YPEL2, YPEL3, ZAR1, ZBTB10, ZBTB12, ZBTB44, ZBTB46, ZC3H6, ZDHHC22, ZFHX2, ZFP14, ZFP30, ZFP42, ZFP57, ZGRF1, ZIC2, ZIC5, ZIK1, ZMYM1, ZNF100, ZNF101, ZNF107, ZNF121, ZNF138, ZNF141, ZNF195, ZNF205, ZNF219, ZNF232, ZNF253, ZNF254, ZNF256, ZNF273, ZNF28, ZNF326, ZNF334, ZNF350, ZNF367, ZNF385B, ZNF397, ZNF398, ZNF408, ZNF414, ZNF423, ZNF428, ZNF429, ZNF43, ZNF430, ZNF431, ZNF44, ZNF468, ZNF48, ZNF486, ZNF493, ZNF496, ZNF501, ZNF517, ZNF518A, ZNF519, ZNF521, ZNF525, ZNF528, ZNF551, ZNF552, ZNF560, ZNF57, ZNF571, ZNF573, ZNF578, ZNF581, ZNF586, ZNF587B, ZNF589, ZNF593, ZNF595, ZNF600, ZNF607, ZNF611, ZNF613, ZNF614, ZNF620, ZNF625, ZNF649, ZNF670, ZNF675, ZNF676, ZNF677, ZNF678, ZNF679, ZNF680, ZNF681, ZNF682, ZNF687, ZNF696, ZNF701, ZNF709, ZNF714, ZNF716, ZNF718, ZNF721, ZNF727, ZNF730, ZNF736, ZNF737, ZNF738, ZNF74, ZNF749, ZNF75D, ZNF761, ZNF765, ZNF770, ZNF775, ZNF793, ZNF808, ZNF813, ZNF814, ZNF823, ZNF829, ZNF844, ZNF845, ZNF85, ZNF850, ZNF852, ZNF875, ZNF883, ZNF888, ZNF90, ZNF91, ZNF92, ZNF93, ZNF98, ZNF99, ZNHIT2, ZNRF2, ZNRF3, ZSCAN18, ZSCAN2, ZSCAN4, ZXDB, ZYG11A

Column: 41420_2024_2230_MOESM5_ESM.xlsx-Table_S4-Supplementary_Table_4_The_interacting_proteins_with_PRDM1α_and_PRDM1β_related_to_Figure_5
Genes (43): ACTA2, AHSA1, AIMP2, BRIX1, C1QBP, CDK1, CHRAC1, CLNS1A, CTTN, DNMT3L, DPY19L1, EIF2S1, EMD, FASN, HACD3, HNRNPAB, HSD17B12, LIN28B, MOB2, MYADM, PRDM1, PRMT5, PSMA4, PYCR1, RPL18, RPL6, RPL7, RPL8, RPS2, SAMHD1, SCYL2, SEC61A1, SLC25A16, SNRPB, SPIN1, SRSF1, STK38, STK38L, STRAP, TECR, TIMM50, WDR77, YBX1
